Paper: PMC13644340
Gene lists read by software from the paper's tables and supplementary files (Rummagene). Names were converted to human gene symbols, whatever the organism studied; row order is not kept.

Column: mmc1.docx-6-Gene_name; mmc1.docx-6-Gene_id
Genes (87): NRAS, CRKL, NF1, PPP3CA, MAPK1, IL1R2, STK3, MAP3K5, NR4A1, PPM1A, TAOK3, NFKB1, RAF1, CHP1, RAPGEF2, FLNB, DUSP10, IL1A, RELB, CD14, RAP1B, GNA12, MAP3K4, KRAS, PAK2, MAPK14, MAP3K1, MAP2K4, MAPK10, MAP2K6, DUSP2, PAK1, RASA2, MAPK8, MAPK7, ELK4, AKT1, MAP2K7, JUN, CACNA2D3, STK4, PRKCB, HSPA1A, MAP4K3, MAP2K3, PLA2G2C, SOS2, RPS6KA3, MAP2K1, RAP1A, RPS6KA4, DUSP8, FAS, MAP3K8, RASGRP4, DUSP6, TAOK1, CHUK, DUSP1, NFKB2, FOS, PPP5C, GRB2, PRKCG, MAP4K4, RPS6KA5, SRF, PTPN7, CACNB4, FLNA, BRAF, PRKACA, IL1B, CACNA1D, TAB2, MAP3K20, TGFBR2, ARRB2, RASA1, GADD45G, MAPKAPK2, JUND, MAP3K2, MAP3K3, ATF4, PPP3R1, MEF2C

Column: mmc1.docx-7-Genes
Genes (10): MAPK14, CCL3, JUN, FOS, GAPDH, JUNB, MAPK1, JUND, MAPK8, FOSB

Column: mmc3.xls-Sheet1-supplementary_data_2
Genes (315): RPS20, RGS2, GZMK, MFN2, CCDC200, JCHAIN, LRP12, FOSB, CYP4F3, AQP9, IER2, CTR9, TNFRSF10C, HEBP2, FCGR3A, MAFB, H2BC21, TGFBI, HNRNPA1, LAPTM5, CROCC, RUFY4, SCARB1, KCNAB2, CCDC71L, HLA-C, PCNX4, ACSL1, PRKCB, TCF25, PPP1R15A, FCAR, MICAL1, BCL6, GPR183, CDS2, E2F3, CXCR1, LAMTOR4, HLA-E, ABCA7, DDX5, SULT1A1, RPS27, CEBPD, TBC1D20, HIGD1A, TMBIM4, NKG7, CXCL5, UBE2B, H3-3B, RPS28, ATP6V0B, PDZK1IP1, BTG1, CA2, TUBB, B2M, C16orf54, FOS, TLR9, MYCT1, ABCA1, FOLR3, CCL3, PNP, RHOA, FHIP1A, MAML3, MYH9, TSEN34, CD3E, NAMPT, KCNA3, CD69, ARHGDIB, SOD1, CYFIP2, RPL21, CXCR4, SGK1, TOMM7, YPEL3, HACD4, PDK4, IER3, TMA7, TRIB1, SLAMF7, BRI3, RPS29, SRGN, TSC22D3, H1-3, VSIR, IGFBP3, C19orf33, DUSP2, GLUL, ABTB1, EIF4E, CEMIP2, MGAM, PPBP, PDLIM7, LDLRAD4, SNX3, LYN, KLF2, ZFP36L1, FLNA, LANCL1, MYADM, RPL37, BCL2A1, ADGRE3, SOX4, TMCC3, CCL3L3, GPX1, SRSF7, RBFOX2, EGR1, NSMCE3, NR4A1, ACTB, GZMH, ITGB2, RPL39, HIF1A, CD83, ABCC3, SHOC2, CTNNB1, CHST11, PET100, NFKBIA, GP1BB, RBIS, CXCR2, ANXA11, NCOA4, TTC28, SDC4, LTB, ACADVL, FTH1, ID2, DENND2C, CDKN2D, VASP, H2BC9, RPL37A, RPL41, ADGRB3, FCGR3B, MEGF9, RGS1, RPS21, DGKD, JUND, CCNL1, RASGEF1B, PDE5A, S100A11, ALOX5AP, ATP2A3, THBS1, ADD3, AGTPBP1, CSDE1, SERPINA1, ITM2B, SNRK, HLA-DQA1, KLF4, S100A6, TNFRSF21, FBRS, ZFP36, PLEKHD1, GRK2, RIPOR2, ABCC4, ATP2B1, AIM2, S100A12, GAPT, HNRNPK, H2BC4, SV2C, H1-4, PDE3B, HLA-DRB5, NIN, TREM1, ANO6, HLA-DOB, RFX2, MNDA, DUSP1, CLIC1, PLEK, CD4, MSN, TUBA1A, ICAM3, LYPD2, CPT1A, CD81, LILRA2, HCLS1, GMFG, UBC, NINJ1, CTSW, SH3BP5, OTUD1, RPS26, LAIR1, ISG20, TLN1, RAB27B, PTPN12, RPL36A, P2RX1, H3C10, MYL6, CPNE5, HSBP1, TEX14, CEBPB, TXNIP, GSTM1, GNG2, KLF6, MARCKS, SPIB, SNX9, DRC8, TAGLN2, MAPKAPK2, PYGB, S100A8, KLRB1, RRP12, TMEM107, CYP1B1, RIOK3, CSGALNACT1, CMTM2, MPZL1, TMEM170B, SAMSN1, CMC1, PI3, TNFAIP3, MRPL52, CD55, HHEX, NFKBIZ, RNF19B, ATP6V1B2, HPCAL1, KLF10, AREG, JUNB, ISCU, RPL38, PRKCD, IL1B, PSMB4, OAZ2, CD300A, BTG2, VCAN, DNASE1L3, VIPR2, PPDPF, PRKACB, H1-10, ATF3, ARHGAP26, SAMD14, VNN2, APOBEC3A, NCF1, NHSL2, TC2N, MCL1, CNST, JUN, MME, NLRP3, ATP5F1E, CXCL8, CLIP1, UTS2, ANP32A, TALDO1, GPM6B, AHNAK, VPS53, YPEL5, G0S2, IKBIP, N4BP2L1, ELF1, IGF2R, GNAS, CD27, H3-3A, NCF4, LSP1

Column: mmc3.xls-Sheet1-Unnamed_1
Genes (316): HPCAL1, CCDC71L, NHSL2, IKBIP, RPL41, SAMSN1, VNN2, GPX1, UBE2B, FHIP1A, HNRNPA1, CCL3, VIPR2, HLA-DOB, S100A11, ID2, LTB, HLA-C, CCNL1, H2BC4, TNFRSF21, CCDC200, CCL3L3, CYP4F3, RIOK3, CD4, H1-3, JUN, DRC8, TSEN34, LANCL1, H1-10, ATP2B1, ANO6, MYCT1, FOS, TLN1, PDK4, G0S2, ABCC3, PRKCB, ATF3, PTPN12, SLAMF7, SNX3, AGTPBP1, PPP1R15A, CHST11, CTNNB1, GZMK, LILRA2, CD69, ZFP36, YPEL5, UBC, ISCU, CXCR2, NFKBIZ, ANXA11, PPBP, FOLR3, DUSP1, H3-3A, GP1BB, ALOX5AP, HIF1A, HLA-E, CD83, LRP12, DENND2C, NCOA4, CD27, CEMIP2, RRP12, ARHGDIB, CA2, TSC22D3, CD3E, GRK2, PDE5A, AQP9, C16orf54, PET100, RUFY4, RPS29, HSBP1, DDX5, PRKCD, NCF4, FOSB, KLF2, APOBEC3A, TMEM107, ITM2B, EGR1, MME, CTSW, FTH1, IL1B, SDC4, FCGR3A, TMEM170B, NINJ1, HNRNPK, LYPD2, RPS21, TC2N, GLUL, ABTB1, LSP1, TUBA1A, GNAS, CEBPB, KCNA3, IER3, AHNAK, CXCL5, PDZK1IP1, FBRS, PCNX4, SULT1A1, CLIC1, YPEL3, H3C10, OTUD1, RPL37A, ITGB2, PDLIM7, NCF1, AIM2, TUBB, HACD4, PRKACB, TMCC3, NIN, VPS53, BCL2A1, ABCA7, KLF10, CXCR4, N4BP2L1, SNX9, DUSP2, GZMH, HLA-DQA1, RPS20, ANP32A, FCGR3B, SRSF7, TAGLN2, PDE3B, RPL37, ISG20, ADD3, SPIB, OAZ2, CLIP1, GNG2, TLR9, AREG, CYP1B1, SH3BP5, ARHGAP26, ADGRE3, MYL6, ACSL1, RAB27B, H1-4, PLEKHD1, SOX4, HHEX, S100A6, SV2C, E2F3, VSIR, BRI3, RHOA, GPR183, FLNA, NSMCE3, ATP6V0B, KLRB1, TTC28, H3-3B, RPS28, SAMD14, PPDPF, TREM1, RGS2, LAPTM5, TRIB1, CEBPD, RFX2, RPL36A, MAPKAPK2, LYN, MAML3, THBS1, LAIR1, ZFP36L1, RPS27, B2M, ATP5F1E, S100A8, JUNB, ELF1, RGS1, MARCKS, TBC1D20, JCHAIN, CPNE5, CSGALNACT1, CYFIP2, RPL39, HEBP2, NKG7, MNDA, RBFOX2, RPS26, MICAL1, SOD1, ACTB, MRPL52, C19orf33, TOMM7, ABCA1, GAPT, RIPOR2, CTR9, TCF25, CXCR1, CDKN2D, RNF19B, VASP, PSMB4, RBIS, MYH9, HIGD1A, CMC1, NFKBIA, TNFAIP3, SGK1, CPT1A, CNST, LAMTOR4, ATP6V1B2, CSDE1, MGAM, GSTM1, MCL1, VCAN, SCARB1, EIF4E, ADGRB3, JUND, TXNIP, RPL21, PI3, MPZL1, TGFBI, RASGEF1B, PNP, CMTM2, NR4A1, SNRK, CROCC, SHOC2, NLRP3, H2BC9, ABCC4, HCLS1, SOD2, BCL6, TMBIM4, ICAM3, KLF6, BTG2, RPL38, TNFRSF10C, IGF2R, MEGF9, ACADVL, DGKD, GMFG, UTS2, NAMPT, DNASE1L3, IGFBP3, PLEK, CXCL8, CD81, H2BC21, ATP2A3, CD55, MAFB, CD300A, CDS2, TEX14, TALDO1, IER2, KCNAB2, MFN2, SERPINA1, FCAR, S100A12, MYADM, LDLRAD4, MSN, KLF4, P2RX1, HLA-DRB5, TMA7, PYGB, GPM6B, BTG1, SRGN

Column: mmc4.xls-Sheet1-S100A_Mono
Genes (448): PGD, MOB3A, ZMIZ1, AKIRIN2, BANP, MAP4K4, ZFHX3, UGCG, PSMB10, TXN, RPL37A, PHC2, ATP5ME, ATF3, U2AF1, FBXO9, RFX2, DUSP6, YPEL5, IGF2R, FBXW7, OXSR1, KDM5D, PTEN, GPCPD1, OSTF1, ADAP2, S100A12, PELI1, H1-10, LY6E, IL1B, CPEB4, FOLR3, NDUFA3, HLA-C, BACH1, NFKB2, SYAP1, BTG2, TREM1, PPP1CA, MYO1F, AGTRAP, LAMP1, PPDPF, TCF4, AGTPBP1, HLA-DQB1, FCGR2B, PPP1R10, NFAM1, ATP13A3, GCNT2, MXD1, BCL6, H3-3B, TMCC3, GLIPR2, SF3B1, RIPK2, CORO1A, PLEK, RBM5, NCF1, BCAS3, SRGN, TLE4, RNF24, STMN1, ARHGAP15, CCDC200, LAMTOR5, TSHZ3, TRIM8, RLF, PTK2, UBC, UTY, RRAGD, RGS2, BIN3, CRIP1, PGLYRP1, JUN, KLF2, GRK2, RALY, AOAH, IFFO2, CPT1A, NSF, SULF2, ZCCHC7, S100A8, IER2, G0S2, SVIL, DRC8, ZNF644, STAT6, CD9, TMEM131L, ZFP36L1, SLC2A3, LSP1, DNAJC5, DDX3Y, HELZ, MEF2C, SDCBP, H3-3A, NIBAN1, TBC1D12, XPO6, SLC15A4, RBFOX2, SUMF1, ACSL1, NABP1, MSRB2, RBM47, RBPJ, CDKN1A, ARIH1, RPL38, FGD4, MAP1LC3B, YME1L1, RPL39, CLEC2B, FCHSD2, ADGRE3, SIPA1L1, POLR2L, HMBOX1, MIDEAS, TLR1, MAN1A1, EGR1, ID2, RBM39, LCP2, SBNO2, SORL1, RBP7, FOXO3, TEX14, UBE2J1, PLEKHG2, PDE3B, PSD4, PLIN2, CAMK1D, PROK2, CYP4F3, ACSL5, ARF1, CDC50A, NUP153, TRAF3IP3, GMCL1, PRKAR1A, CD46, MAFB, MOSPD2, MYH9, PSMB9, PPARGC1B, NR4A2, SENP5, PDE4B, IRF8, NFKBIZ, EREG, NFKBIA, RASSF5, MAP3K2, CCNL1, ZNF638, SPAG9, ARFIP1, NSFL1C, EIF1AY, SLC25A37, FOSB, SLC49A4, ILF3, TRIB1, F13A1, STX16, S100P, RASGEF1B, PPP1R15A, ADGRE5, AHR, ZNF407, COX5B, PPBP, MMP9, TCF25, CCNH, PHF21A, CCL3L3, AQP9, NDUFA11, FAM135A, PAK2, DCAF5, SOS2, VPS37A, RPS21, ANXA1, TNFAIP3, S100A11, ALOX5AP, BCL2A1, HVCN1, LRRK2, CREB1, CD55, HOOK2, RGS14, KLF6, PLCB1, GAB2, TMEM91, PLAUR, DHRS7, NDUFB6, SPI1, GNAQ, PCMTD1, KCNJ15, THBS1, CRACR2A, TANC2, SEL1L3, PMM2, RNF149, H4C3, RBMS1, H1-2, MAPKAP1, IER3, RPL41, CSF2RA, MCL1, LIPA, IRS2, EZR, USP9Y, SNX3, GP1BB, ANPEP, VMP1, ZFP36, IFI16, PDK4, RPS6KA5, EGR2, MAP7D1, ATP2B1, PTGS2, RPS28, MAML2, STRN3, CASP2, EPC2, CSF3R, RUNX2, HERPUD1, HIPK2, TFEB, ARHGAP25, SLC36A4, RRP12, SCAPER, DUSP1, ASAP1, KLF4, C5AR1, LGALS2, FOS, PRKCB, FNDC3B, PREX1, GTPBP2, FCAR, SLC16A3, NOL10, ANKRD28, ACTR3, BASP1, ZNF106, CD83, BAZ2B, AP2A2, CDK14, RPS4Y1, STK17B, PNPLA8, SNIP1, MCTP2, MLKL, NDEL1, GNG5, MKLN1, PPP6R1, FLI1, SIRPB2, UBR2, LRRFIP1, RGS18, AGPAT1, KLF10, JARID2, PID1, ACOX1, OTUD1, GAK, CTSW, H1-4, IL1RAP, DCAF10, MTMR10, NAMPT, CD99, GLT1D1, RCOR1, VCAN, MTMR3, N4BP1, B4GALT1, DDX21, RUBCNL, NR3C1, VAV3, MTF1, CYP1B1, SGK1, PET100, CYTIP, TLR2, RAB11FIP1, TSC22D3, ARPC4, AVL9, STEAP4, GPX1, TUBA1A, MMP25, PRDX5, GNG2, CCDC50, MYADM, ZDHHC18, SMIM29, NEDD9, ST3GAL1, CPQ, CLASP2, VNN2, JUNB, CD44, PIAS1, CXCL8, APP, CCL3, RGL4, CD69, PPP4C, NR4A1, ARHGAP26, KIAA0319L, ATP5F1E, AFF3, MAP3K8, RUFY1, RAB18, CSGALNACT2, CD79A, CSRNP1, SWAP70, MNDA, RPS29, ADAR, KAT6A, P2RX1, PPP1CB, CST7, SP110, PCNX1, CLEC12A, MEGF9, FCGR3B, SULT1A1, CR1, LIN7A, FAM107B, HIF1A, FPR1, RABGEF1, CELF2, PICALM, STAU2, SMCHD1, NFIL3, BIN2, DGLUCY, RPL36A, KDM6B, GMFG, MARK3, LITAF, MS4A1, CTNNB1, ADAM19, GCA, DYRK1A, METRNL, AUTS2, IVNS1ABP, S100A9, PTPRE, DENND5A, RHOB, NLRP3, IFITM2, SKP1, RNF19A, HDAC4, STAT5B, LYN, RIPOR2, IRAK3, LILRA2, VCL, TMEM170B, CREB5, ANKRD11, TUBA4A, JUND, RPS26, CSGALNACT1, ATXN1, BLOC1S1, DUSP2

Column: mmc4.xls-Sheet1-Unnamed_1
Genes (449): AGPAT1, CPEB4, IRF8, BCL2A1, NFAM1, RPL39, HMBOX1, METRNL, AQP9, PPP6R1, SORL1, RHOB, LY6E, CELF2, GLT1D1, TRIM8, RBM47, PGD, P2RX1, IFI16, FBXO9, LIPA, KLF4, RRAGD, H4C3, SRGN, PHC2, CREB1, NR3C1, C5AR1, VMP1, DDX21, TLR2, CDC50A, AGTPBP1, DDX3Y, STRN3, RALY, RPL36A, JUN, ST3GAL1, PTGS2, RPS21, TFEB, EGR2, SMCHD1, AUTS2, DRC8, IVNS1ABP, DENND5A, SF3B1, RBM39, HLA-C, LGALS2, BANP, KDM6B, CTNNB1, PNPLA8, UBE2J1, MYADM, CD9, HLA-DQB1, ARHGAP15, ARF1, BCAS3, RNF149, SLC2A3, ID2, SP110, CD46, MAP4K4, THBS1, CCDC50, SLC49A4, LIN7A, IRS2, TRAF3IP3, AP2A2, SYAP1, NDUFA11, PELI1, ZNF638, MTF1, MAP3K8, PPARGC1B, BIN3, ARPC4, MMP9, ZMIZ1, FCGR3B, TXN, BACH1, EPC2, NDUFB6, PGLYRP1, LITAF, RUFY1, PAK2, PID1, PLEK, NDEL1, RIPK2, MMP25, NFKBIZ, CRIP1, EZR, ATF3, STX16, STK17B, GMCL1, PIAS1, BASP1, F13A1, NCF1, HIF1A, PPP1CB, FCGR2B, BCL6, OXSR1, MAML2, PREX1, BIN2, S100A12, MLKL, MAP7D1, MAFB, DUSP6, FPR1, CDKN1A, HVCN1, RBPJ, FAM135A, MOB3A, ATP13A3, SLC25A37, IGF2R, PET100, MEGF9, DCAF5, LILRA2, CSF3R, RASGEF1B, RIPOR2, SEL1L3, BAZ2B, ILF3, MARK3, CCL3, PTPRE, RFX2, TREM1, U2AF1, DUSP2, PPP1CA, OSTF1, MCL1, TMEM170B, STMN1, ZCCHC7, CLEC2B, TCF25, TMEM91, CCL3L3, NSF, CCDC200, RPS4Y1, SIPA1L1, IFITM2, PPP1R10, DYRK1A, ACTR3, PRKCB, RBMS1, PDE4B, HIPK2, MXD1, AHR, MYO1F, PDE3B, NOL10, KLF2, PTK2, NABP1, ARIH1, PPP4C, H1-2, RPS29, PLAUR, RGS18, NAMPT, CLASP2, TUBA4A, MIDEAS, JUND, CXCL8, RAB18, SKP1, PLEKHG2, SMIM29, CR1, VPS37A, FCHSD2, IL1B, IER3, RGS2, PICALM, SIRPB2, CSGALNACT2, SGK1, FAM107B, G0S2, STAT6, VCL, S100A8, ARHGAP26, B4GALT1, EIF1AY, RRP12, ANKRD11, ZFP36L1, CD79A, S100P, PTEN, DHRS7, PLIN2, CCNL1, TSC22D3, LAMTOR5, SPI1, RBP7, FLI1, GNG2, TLE4, H1-10, CRACR2A, PCNX1, BTG2, ZNF106, NR4A1, TCF4, SNX3, YPEL5, ANPEP, COX5B, ANXA1, DNAJC5, KAT6A, NUP153, SBNO2, SPAG9, CPT1A, MTMR3, SLC15A4, AKIRIN2, RUBCNL, RGL4, TEX14, MOSPD2, SLC36A4, MAPKAP1, AOAH, FOLR3, HDAC4, CREB5, RUNX2, PHF21A, SULT1A1, MNDA, LRRK2, MCTP2, LSP1, MAP3K2, POLR2L, CYP4F3, KDM5D, IFFO2, BLOC1S1, CORO1A, RNF24, CAMK1D, ATP5ME, TMCC3, NSFL1C, FOXO3, DGLUCY, CD55, FNDC3B, NDUFA3, ZNF644, ATXN1, RLF, STEAP4, PDK4, FOSB, APP, ARFIP1, USP9Y, UBC, ADAR, RPS6KA5, SULF2, PPDPF, SVIL, GPX1, CD99, HOOK2, HELZ, RPL38, AFF3, GPCPD1, ADAP2, ASAP1, ALOX5AP, CYTIP, ZFP36, GAB2, JUNB, H3-3B, NEDD9, YME1L1, IER2, RCOR1, CTSW, ATP5F1E, GLIPR2, DCAF10, STAU2, CD44, MTMR10, PCMTD1, CPQ, VAV3, NLRP3, TANC2, NR4A2, RASSF5, EGR1, CDK14, TBC1D12, HERPUD1, CYP1B1, CLEC12A, KIAA0319L, SLC16A3, SENP5, IRAK3, TUBA1A, H3-3A, FOS, FCAR, PPBP, ADGRE3, NFKBIA, IL1RAP, UTY, SDCBP, CST7, PSMB10, KCNJ15, PLCB1, ACOX1, NFIL3, ZNF407, RAB11FIP1, LAMP1, CSF2RA, NIBAN1, ANKRD28, PSMB9, LRRFIP1, KLF6, NFKB2, LYN, PSD4, RNF19A, SOD2, S100A9, CD83, MYH9, MSRB2, H1-4, VNN2, STAT5B, FBXW7, UBR2, VCAN, RPL37A, ACSL1, GNG5, RGS14, FGD4, PRKAR1A, MAP1LC3B, EREG, ADGRE5, GP1BB, RBM5, ADAM19, SOS2, TMEM131L, RPL41, MS4A1, GCA, GNAQ, GMFG, ARHGAP25, PRDX5, LCP2, CCNH, AGTRAP, JARID2, TNFAIP3, N4BP1, GTPBP2, RABGEF1, RPS26, PROK2, MAN1A1, TLR1, ACSL5, KLF10, GRK2, SNIP1, CD69, CASP2, UGCG, GAK, SWAP70, ZFHX3, XPO6, SCAPER, RBFOX2, TSHZ3, DUSP1, PMM2, TRIB1, GCNT2, OTUD1, CSGALNACT1, CSRNP1, RPS28, ATP2B1, S100A11, SUMF1, MKLN1, ZDHHC18, PPP1R15A, AVL9, MEF2C

Column: mmc5.xls-功能注释信息表_2-Supplementray_Data_Signature_gene_lists; mmc5.xls-功能注释信息表_2-Unnamed_1
Genes (132): TANK, PIK3C3, STX17, BECN1, RRAGB, PRAP1, WIPI2, RHEB, IGF1R, AKT1S1, RAB33B, BNIP3, ATG4C, AKT3, MAPK9, MAP2K2, PIK3R1, TBK1, ATG5, BAD, RRAGA, MAP1LC3B2, CTSB, PIK3CA, RRAGC, PDPK1, C9orf72, TP53INP2, ATG101, RPS6KB1, ATG9A, NRAS, GABARAP, SH3GLB1, BCL2L1, RRAS2, PRKACG, WDR41, EIF2AK4, AMBRA1, PRKAA1, NRBF2, GABARAPL2, MTMR3, IGBP1, IRS2, DAPK3, TRAF6, WIPI1, CAMKK2, DDIT4, MLST8, MRAS, ATG4D, RB1CC1, PRKCD, RRAGD, PRKCQ, PIK3CB, LAMP1, IRS1, ATG14, ULK1, ATG2A, RAB39B, UVRAG, STK11, ATG9B, AKT2, TSC1, MAPK1, DAPK1, HRAS, ULK2, ZFYVE1, DEPTOR, AKT1, HIF1A, ATG16L1, MTMR14, PIK3R4, EIF2AK3, VAMP8, ATG16L2, SUPT20H, ATG12, MAP1LC3A, ATG10, MAP1LC3B, PRKAA2, INS, CFLAR, MAPK10, MAPK3, RRAS, TSC2, PIK3CD, ATG4A, PIK3R2, LAMP2, RPTOR, RPS6KB2, SNAP29, SMCR8, ATG4B, MTOR, ERN1, RAF1, VMP1, CTSD, SQSTM1, KRAS, RAB1A, MAP3K7, HMGB1, MAP1LC3C, DAPK2, ATG2B, GABARAPL1, EIF2S1, PPP2CA, RUBCN, ITPR1, RAB7B, PIK3R3, MAPK8, ATG3, RAB8A, PRKACA, PRKACB, BECN2, PPP2CB

Column: mmc5.xls-功能注释信息表_2-Unnamed_3; mmc5.xls-功能注释信息表_2-Unnamed_4
Genes (22): PLK1, PCNA, TYMS, E2F1, MCM6, ZWINT, AURKA, MCM4, CCND1, BUB1, CCNE1, MCM3, FEN1, MKI67, DEK, CCNB1, MCM5, HMGB2, TOP2A, MCM2, MYBL2, FOXM1

Column: mmc5.xls-功能注释信息表_2-Unnamed_6; mmc5.xls-功能注释信息表_2-Unnamed_7
Genes (291): FOS, NFKB2, CACNB4, CACNG3, CACNG4, CDC42, VEGFA, CACNA1S, RAF1, CRK, MYC, HSPA1L, NRAS, HSPA6, ANGPT1, DUSP7, FGF16, RAC1, CACNG5, FGFR2, PAK1, RASGRP4, NTRK1, PDGFA, DUSP5, ELK1, IGF1, ERBB4, RRAS, DUSP8, TP53, VEGFD, AKT1, STMN1, FGF7, CSF1, MAPK10, JUND, MAX, HRAS, MAP3K2, TAB2, MAP2K2, MAPK8IP2, FGF9, TAB1, EFNA3, CACNA2D3, PPP3R2, SOS2, HSPA2, RASGRP2, CACNA2D2, ECSIT, PRKCB, NTF3, SOS1, ATF2, EPHA2, PTPN7, MAP2K1, PRKACG, NTRK2, PRKACA, FLNA, IL1R1, GRB2, FGF20, TAOK2, NR4A1, DAXX, FGF2, FGF5, RAPGEF2, MAP3K14, NFATC3, PPM1A, MAPKAPK2, TGFB1, PDGFB, TNF, INSR, PPP3R1, MAP4K1, RAC2, CACNA1A, CACNA1F, MAPK12, MAPK7, ERBB2, ANGPT4, TNFRSF1A, CDC25B, IGF1R, CACNA1C, IL1A, KDR, FGF8, TAOK1, PDGFRB, DDIT3, MAP3K20, INS, DUSP4, RASA1, STK4, TGFA, FGF1, FAS, VEGFC, MECOM, PLA2G4E, CACNB3, IL1B, EGFR, MAP3K13, MAP2K6, IKBKG, EREG, EFNA5, PDGFD, GADD45G, MAPT, VEGFB, MAP3K6, FASLG, RASGRP1, AKT2, GNG12, MYD88, MAPK8IP1, DUSP9, IRAK4, AREG, NFKB1, FGF19, FLT3LG, CACNA1G, TGFB3, MKNK2, PPP3CB, RRAS2, MAP2K3, RPS6KA5, PTPRR, STK3, CACNA2D1, IKBKB, ATF4, TRAF2, MAP3K8, RELB, PLA2G4A, CACNG1, CSF1R, MAP4K3, EFNA2, FGF17, MAP3K1, TMEFF2, PLA2G4C, CACNG2, NF1, PPP3CA, DUSP16, KRAS, MAPK8, PPP3CC, CRKL, CACNA1D, CASP3, TRADD, CACNA1B, MAPK9, RAC3, RASA2, MET, TEK, MAP2K5, FGF10, TGFB2, MAPKAPK5, RAP1B, PDGFRA, HSPB1, RPS6KA2, PLA2G4F, ANGPT2, MAPK3, MAPK11, CACNB2, MAP4K2, GADD45B, PLA2G4D, PPP5C, TGFBR1, TAOK3, MAP3K3, PTPN5, ELK4, NGF, MAP3K11, GNA12, CACNA1E, IL1RAP, FGF21, GADD45A, MAP2K7, CD14, RELA, DUSP6, CACNA1I, FLNB, IRAK1, PGF, RAP1A, FGF3, MAP3K7, TGFBR2, CACNG8, DUSP2, RPS6KA4, SRF, CACNA1H, PPM1B, MAPK8IP3, KIT, ARRB2, ERBB3, CACNB1, CACNA2D4, BRAF, MAP4K4, RPS6KA3, MAPK14, FLT3, JUN, KITLG, PAK2, ARAF, MAP3K5, CACNG6, MRAS, FGF23, RASGRP3, IGF2, HGF, RPS6KA6, TRAF6, MKNK1, RASGRF1, FLT4, FGF18, MAP3K12, ARRB1, PDGFC, EFNA1, MAP2K4, AKT3, MAP3K4, FLT1, PRKCA, LAMTOR3, FGFR3, RASGRF2, CACNG7, EFNA4, FGF22, MAPKAPK3, DUSP3, FGF6, FLNC, NGFR, NFATC1, MEF2C, NLK, NTF4, PRKACB, PRKCG, DUSP1, CHUK, DUSP10, BDNF, FGF4, RPS6KA1, EGF, MAPK1, HSPA8, FGFR1, MAPK13, FGFR4

Column: mmc6.xls-supplementary_data_5-Gene_id
Genes (67): LYZ, BTG2, MAFB, ID2, HLA-DQA2, MCL1, AIF1, PLAC8, SULT1A1, CST3, JUND, ZFP36L1, CTNNB1, VCAN, DUSP1, LGALS2, HIF1A, RFX2, PSME2, IER3, S100A8, CCL3L3, KLF6, DUSP2, JUN, TMEM176B, S100A12, RPS26, SGK1, LYN, RASGEF1B, FOS, HLA-DPB1, NFKBIZ, GPX1, CCNL1, OTUD1, HLA-DPA1, EGR2, NFKBIA, TREM1, HLA-DQA1, TNFSF10, FOLR3, ATP2B1, JUNB, EGR1, IL1B, PDK4, CCL3, NAMPT, NR4A1, VAMP5, IER2, ATF3, ZFP36, CDKN1A, PPP1R15A, KLF2, KLF4, CD83, TNFAIP3, CALHM6, ACSL1, FOSB, UBC, KLF10

Column: mmc6.xls-supplementary_data_5-Gene_name
Genes (79): FOSB, HLA-DQA1, EGR1, NAMPT, ZFP36L1, CALHM6, VAMP5, DUSP2, KLF2, JUND, MT-CYB, HIF1A, HLA-DQA2, CDKN1A, IER3, NR4A1, ACSL1, MT-ATP8, MT-ND5, MAFB, CCL3L3, ID2, S100A12, CD83, TREM1, BTG2, UBC, MT-CO2, MCL1, MT-ND2, IL1B, LYN, TNFSF10, ZFP36, CCL3, DUSP1, HLA-DPB1, HLA-DPA1, CCNL1, KLF10, PLAC8, ATF3, JUNB, RPS26, RASGEF1B, EGR2, S100A8, RFX2, JUN, VCAN, SULT1A1, PSME2, FOS, MT-ND4, KLF6, ATP2B1, CTNNB1, FOLR3, AIF1, PPP1R15A, MT-ND1, TNFAIP3, MT-CO1, SGK1, MT-CO3, OTUD1, LGALS2, MT-ND4L, CST3, GPX1, NFKBIZ, KLF4, TMEM176B, PDK4, MT-ND6, LYZ, MT-ATP6, IER2, NFKBIA

Column: mmc6.xls-supplementary_data_5-KO_name
Genes (43): S100A8, ATP2A2, LYN, JUN, MT-ND4L, SGK1, MT-CO1, MT-ND6, MT-ND2, OTUD1, AIF1, JUND, FOLR1, LYZ, DUSP1, MT-CO2, EGR1, FOS, MT-CO3, CST3, MT-ND5, PSME2, FOSB, MCL1, KLF4, KLF2, VAMP5, CCL3, LGALS2, NFKBIA, CD83, ID2, HIF1A, MT-ND4, TOB1, MT-ND1, UBC, S100A12, MAFB, CTNNB1, NFKBIZ, IL1B, JUNB
